Paper: PMC5783298
Source: Rummagene, which extracts columns of genes from supplementary tables. Genes are given as human symbols even where the study used another organism, and not in the table's order.

Column: v1.xml-Table_1-Gene
Genes (33): GJA8 RAB3GAP1 WDR87 LONP1 EPHA2 CRYAA SIL1 MIP CRYAB CRYGD BFSP2 GNPAT NHS CYP51A1 RIC1 PAX6 RNLS CRYBA1 CYP27A1 TAF1A FYCO1 GEMIN4 AKR1E2 TAPT1 CRYBB1 GALT GCNT2 AGK ERCC2 P3H2 CRYGC PXDN SLC16A12
